Paper: PMC4004665
Source: Rummagene, which extracts columns of genes from supplementary tables. Genes are given as human symbols even where the study used another organism, and not in the table's order.

Column: v1.xml-Table_1-De_Preter_et_al
Genes (42): AHCY, AKR1C1, ARHGEF7, BIRC5, CADM1, CAMTA2, CDCA5, CDKN3, CLSTN1, DDC, DPYSL3, ECEL1, EPB41L3, EPHA5, EPN2, FYN, GNB1, HIVEP2, INPP1, MAP7, MAPT, MCM2, MRPL3, MYCN, NCAN, NME1, NRCAM, NTRK1, ODC1, PAICS, PLAGL1, PMP22, PRKACB, PRKCZ, PTN, PTPRN2, SCG2, SLC24A5, SNAPC1, TYMS, ULK2, WSB1
